Paper: PMC13698081
Gene lists read by software from the paper's tables and supplementary files (Rummagene). Names were converted to human gene symbols, whatever the organism studied; row order is not kept.

Column: mmc1.docx-0-Gene_names
Genes (18): ALB, C3, CLU, CSN1S1, FABP3, FGFBP1, ITIH1, LALBA, LCN2, LPO, LTF, MFGE8, MUC15, PGLYRP1, PPIB, QSOX1, SERPINC1, SPP1
